Paper: PMC4471156
Gene lists read by software from the paper's tables and supplementary files (Rummagene). Names were converted to human gene symbols, whatever the organism studied; row order is not kept.

Column: pone.0129704.s009.xlsx-Supply_1-Unnamed_2
Caption: >4-fold increase in expression level in the metastatic lesion compared with the primary lesion (**S1 Table**)  List of genes overexpressed over 4-fold in metastatic lesion compared with primary lesion of the patient.(XLSX)  Click here for additional data file
Genes (468): MAP7D2 ORC6 PAIP1 EPHA5 GPR85 SEPTIN3 CBX3 DUSP4 ENTHD1 SLC38A6 HOXD3 SHC4 GPR143 C5orf22 TGDS PTP4A3 ST3GAL6 KCNU1 SORCS1 NR2F1 MACIR ST6GALNAC3 RHOBTB1 EYA1 KATNAL1 RHOJ BCHE IQGAP3 SNAI2 CTSL POSTN POLR2F PNMA2 TRAK2 HPS1 THEM4 TMEM263 MCF2L ZNF697 TIMP1 AKAP12 AKT3 MCOLN3 BNC2 SOX4 LSAMP COL4A1 NRXN3 KLHL22 COL11A1 GABRB3 ZFYVE16 TSPAN10 PLPP4 FIGN IGSF11 PLXNC1 TNS3 INPP5F TMED10 PAG1 STARD3NL TRPM1 VXN NLGN1 AP1S2 TRIM2 KDELR3 DUSP6 SSX1 PYROXD2 DHRS2 SOX10 PPME1 GPX8 NANOS1 PKD2 GMPR FAM168A GREB1 STRADB SYDE1 VWCE PAQR8 HIVEP3 MTHFD1L PIK3CD SSH1 NARS2 TRIOBP PRKAA1 C4orf46 NKX2-3 HRK SLC19A1 MYH10 ANKRD10 EDNRB MCM6 GAS2L3 TGFB1I1 ZBTB41 CYP2U1 PTPRM RNF182 AP3M2 KIAA1549L MMP1 B4GALT6 COL1A1 BAMBI PLEKHH1 GJA3 COL5A1 RNF157 SLC2A3 SYT11 RBM7 DNAJC6 GHR FSD1L ALDH1A3 TCERG1L QPRT DTL ETS1 CLEC11A GCNT2 PRTG LDB3 NICOL1 ZNF618 DPYSL4 PLXNA1 NPL HSD17B14 SPRED1 HTR2B ZBTB10 ISL1 PHLDA1 PTPRG MITF NT5E ZNF362 TYRP1 CCDC171 VSX1 WDR91 SEMA6A ATP13A3 GULP1 ZEB2 CCDC169 FADS1 RANBP17 CABLES1 HOXD1 HMGXB4 CD63 KIRREL1 EN2 C10orf90 NPTXR CFAP20DC PACSIN2 STK32A ENO2 KCNG3 ZFR2 CYTH3 PMP2 ST3GAL4 KHDRBS3 GSDME CTNNB1 RTTN TMSB15A SLC35B2 TLNRD1 TRIB2 ZNF280B IFT81 ALG8 WDHD1 NR4A2 PRSS23 TRAF5 NRROS BBS9 FOXD3 LPGAT1 KCNJ13 L1CAM CAVIN4 ALX1 SHISA2 CHSY3 PEG10 RGS20 DENND5B CTHRC1 SMARCA1 PGM2L1 LHX1 INPP4B GLMP ADAM12 KCNH8 PKNOX2 HOXB3 CDH19 RHOBTB3 SETDB2 SLC24A4 LRGUK KCNN2 FOXF2 MIA CXCL8 GRB10 RGS1 TMCC2 TMEM163 SCN1B ACVR2B CNTNAP1 MYOZ1 E2F7 PMEL TM2D1 S100A1 SEMA6D ARMC9 CPLANE1 PNPLA4 NR4A3 FAM149A CEACAM1 TIMP2 HELLS LPXN ZNF275 TUBB2B NENF PRKD1 SLC16A4 HIBADH IL1RAP GPNMB IGL ATAD2 HES6 NRIP3 NPAS3 EMSY FAXC HNRNPLL ITGB3 MME NES NQO1 SOCS3 PCDHB16 MLPH GAD1 PAX3 LILRA6 ITPKB PRSS33 SATB2 LEF1 EFCAB5 FRMD5 CACNA1D CASD1 BCL2A1 MYBL1 FAM161A MINAR1 SIM2 BICD1 ABCB5 TNIK DIPK1B GJC1 ROPN1 CEP41 LZTS1 PPM1H SLC2A13 FGF13 TLCD4 STXBP6 SNCA SLC26A4 SLC35B3 GDF15 MARCKSL1 COL10A1 ANXA5 PDP1 FN1 MBP ST3GAL5 GNG4 S100B FKBP7 POU3F2 IL6 HMGA2 PTPRJ HEY1 DNAH14 THY1 PLOD3 SERPINA3 PDE3B PLEKHA5 RASSF8 KRTAP19-1 AFF3 RFLNB SOHLH2 ZNF106 NAGA GPR180 SERPINE2 TMEFF1 IMMP2L PDCD6 ASAP2 HSD17B11 IGF2BP3 TTYH2 ZNF365 RAI14 EID2B MSI2 NPAS4 PARVB CENPK CITED1 ASB9 APOLD1 WDR76 GYG2 SLC6A15 TMEM67 CDC42BPA FAR2 CTH PRKD3 GSTO1 TBC1D7 RHOQ NNMT TBC1D16 STXBP1 TGIF1 COL4A2 DPP10 NAV2 CAPN3 DAPK1 SGCD MCM5 NR2F2 SLC45A2 PXDN CDK2 CRKL ZWINT APOBEC3B RNF125 LSM5 COPS8 ETV5 VPS41 GPM6B LCP2 SPRY2 VEPH1 ST8SIA2 LATS2 CEP170 MET PI15 FBXO7 PHACTR1 RAB3C OCA2 P4HA1 SCML4 SDCBP FSTL5 ARFGAP3 TBX2 BACE2 SCG2 PTTG1IP ZNF827 DPY19L1 DNAI4 CLIP2 CENPF CPN1 SLC25A36 GPR161 TYR EPS8 BHLHE41 DRC8 WIPF1 DNAI3 SLC16A6 PLP1 IGH PSPH PRAME FBXO32 CNIH3 STC1 NHLRC3 HYCC1 EIF5A2 MYEF2 ST8SIA1 USP51 EPOR NEDD4L ANKRD28 MLANA IRS2 PLAT ADAMTS12 HOXD13 FTH1 CYP4V2 WLS IKBIP CHST11 DCT TNFSF4 ARNT2 DOCK7 SRPX IGDCC4 ZNF114 EMP3 C12orf76 MELTF AEBP1 ZNF281 LRRN4CL CCDC78 SERPINH1 POLD3 HOXB7 TRIM63 GATA6 ISYNA1 SULF1 SPP1 CRACD ABL2 BBS1 MAGEA6
